Paper: PMC4444291
Gene lists read by software from the paper's tables and supplementary files (Rummagene). Names were converted to human gene symbols, whatever the organism studied; row order is not kept.

Column: pone.0127632.s001.docx-1-Unnamed_3; pone.0127632.s001.docx-5-Unnamed_3
Caption: indicated by the triangle plot for K = 3 populations (see Figure A in **S1 File**)  Figure A. Principle component analysis (PCA). Figure B. ZFP36L1 genotype distributions after gender stratification. Figure C. Recoded genotype combinations. Table A. PCA proportion. Table B. p-value and ORs for genotype/genotype combinations for model A). Table C. p-value and ORs for genotype/genotype combinations for model B). Table D. p-value and ORs for genotype/genotype combinations for model C). Table E. p-value and ORs for allele correlation with clinical parameters. Table F. p-value and ORs for genotype/genotype combinations according to Model A) correlated for clinical parameters.(DOCX)  Click here for additional data file
Genes (8): ARL6IP4 BATF CD86 CYP27B1 IL12B IRF8 SOX8 SP140

Column: pone.0127632.s001.docx-3-Unnamed_3
Genes (10): BACH2 BATF CD6 CXCR5 CYP27B1 PTGER4 RGS1 SCO2 TNFRSF1A ZMIZ1

Column: pone.0127632.s001.docx-4-Unnamed_1
Genes (42): ARL6IP4 BACH2 BATF CBLB CD40 CD58 CD6 CD86 CXCR5 CYP24A1 CYP27B1 EOMES EVI5 HHEX IL12A IL12B IL22RA2 IL2RA IL7 IL7R IRF8 MALT1 MAPK1 MERTK MYC PLEK PTGER4 RGS1 RPS6KB1 SCO2 SOX8 SP140 STAT3 TAGAP THEMIS TNFRSF1A TNFRSF6B TNFSF14 VCAM1 ZFP36L1 ZMIZ1 ZNF746
